Paper: PMC12238390
Source: Rummagene, which extracts columns of genes from supplementary tables. Genes are given as human symbols even where the study used another organism, and not in the table's order.

Column: 41416_2025_3006_MOESM1_ESM.docx-1-Supplementary_Table_2_Primers
Genes (5): LIN28B SRSF1 E2F8 HPRT1 ID1
